Paper: PMC9751030
Gene lists read by software from the paper's tables and supplementary files (Rummagene). Names were converted to human gene symbols, whatever the organism studied; row order is not kept.

Column: fendo-13-1065530.nxml--id
Caption: (FBLN5, ITGB2, LAMC3, MMP1, EVA1B, SDC1, UNC5A) were included in the model analysis ( **Table 2**)  The 7 basement membrane-associated genes obtained by multivariate Cox regression analysis and their regression coefficientsFBLN5ITGB2LAMC3MMP1EVA1BSDC1UNC5A
Genes (7): MMP1 UNC5A FBLN5 ITGB2 EVA1B LAMC3 SDC1
